Paper: PMC10808722
Gene lists read by software from the paper's tables and supplementary files (Rummagene). Names were converted to human gene symbols, whatever the organism studied; row order is not kept.

Column: fphys-14-1332446.nxml-TABLE_3-Gene_abbreviation
Genes (12): C3, COL1A2, COL4A1, CYB561, FTH1, GLUL, HEPH, OAT, SLC8A3, TF, TNR, TRPA1

Column: fphys-14-1332446.nxml-TABLE_4-Gene
Genes (13): C3, CYB561, FTH1, GLUL, OAT, PRKRA, SLC16A10, SLC16A7, SLC39A14, SLC8A3, TF, TNR, TRPA1
